Paper: PMC4698300
Gene lists read by software from the paper's tables and supplementary files (Rummagene). Names were converted to human gene symbols, whatever the organism studied; row order is not kept.

Column: 439_2015_1606_MOESM7_ESM.xlsx-DELETED_candidates__45-Supplementary_Table_5__List_of_the_top_deleted_45_and_duplicated_27_candidate_genes
Caption: Supplementary material 7 (XLSX 46 kb)
Genes (41): ACBD3 AFG2A ANKRD50 CDIN1 CYTH3 DCTD DUSP19 FARP2 FAT4 FGF2 FRG1 FRZB H3-3A HDLBP HIC2 LETM1 MEIS2 NCKAP1 NEIL3 NSD2 PARD3B PASK PPFIBP1 PPP1R7 PTGR3 RNPS1 SATB2 SMURF1 SNED1 SPRED1 SPRY1 STK38L THBS1 TSHZ1 TSLIG3B TTC28 USP14 USP42 WWC2 ZMYND11 ZNF407

Column: 439_2015_1606_MOESM7_ESM.xlsx-DUPLICATED_candidates__27-Supplementary_Table_5__List_of_the_top_deleted_45_and_duplicated_27_candidate_genes
Caption: Supplementary material 7 (XLSX 46 kb)
Genes (25): APOBEC3B BRWD3 CTSB CYFIP1 DEXI DGCR6 FAM149A FDFT1 FH FIBIN GDPD3 IGF1R LRRC28 METTL22 NIPA1 PPP4C PSMD13 RIC8A SIRT3 TTC23 TUBGCP5 TULP4 TXNRD2 YES1 YPEL3

Column: 439_2015_1606_MOESM6_ESM.xlsx-Genes_DELETION_analysis_117-Supplementary_Table_4__Deleted_and_duplicated_candidate_genes
Caption: Supplementary material 6 (XLSX 34 kb)
Genes (71): ABCA3 ACBD3 AFG2A AGA ANKRD50 ANO7 BBS12 BMAL2 CCDC102B CD28 CDH7 CDIN1 CTLA4 CYTH3 DCTD DNAJC10 DPH6 DUSP19 FARP2 FAT4 FGF2 FRG1 FRZB FSIP1 H3-3A HDLBP HIC2 ICOS KPNA7 LETM1 MEIS2 MIXL1 MTERF4 MUC20 MYL10 NCKAP1 NEIL3 NPHP4 NSD2 NUDT6 NUP35 PARD3B PASK PPFIBP1 PPP1R7 PTGR3 RASGRP1 RIMBP3B RIMBP3C RNPS1 SATB2 SDE2 SMCO2 SMIM21 SMURF1 SNED1 SPN SPRED1 SPRY1 STK38L TENM3 THBS1 TMCO5A TSHZ1 TSLIG3B TTC28 USP14 USP42 WWC2 ZMYND11 ZNF407

Column: 439_2015_1606_MOESM6_ESM.xlsx-Genes_DELETION_analysis_117-Unnamed_2
Caption: Supplementary material 6 (XLSX 34 kb)
Genes (72): ABCA3 ACBD3 AFG2A AGA ANKRD50 ANO7 BBS12 BMAL2 CCDC102B CD28 CDH7 CDIN1 CTLA4 CYTH3 DCTD DNAJC10 DPH6 DUSP19 FARP2 FAT4 FGF2 FRG1 FRZB FSIP1 H3-3A HDLBP HIC2 ICOS KPNA7 LETM1 MEIS2 MIXL1 MTERF4 MUC20 MYL10 NCKAP1 NEIL3 NELFA NPHP4 NSD2 NUDT6 NUP35 PARD3B PASK PPFIBP1 PPP1R7 PTGR3 RASGRP1 RIMBP3C RNPS1 SATB2 SDE2 SEPTIN2 SMCO2 SMIM21 SMURF1 SNED1 SPN SPRED1 SPRY1 STK38L TENM3 THBS1 TMCO5A TSHZ1 TSLIG3B TTC28 USP14 USP42 WWC2 ZMYND11 ZNF407

Column: 439_2015_1606_MOESM6_ESM.xlsx-Genes_DUPLICATION_analysis_88-Supplementary_Table_4__Deleted_and_duplicated_candidate_genes
Caption: Supplementary material 6 (XLSX 34 kb)
Genes (65): ABCC6 ADCYAP1 AGMO APOBEC3A APOBEC3A_B APOBEC3B BBOX1 BLK BRWD3 CIITA CLEC16A CTSB CYFIP1 CYP4V2 DCAF5 DEFB115 DEFB129 DEXI DGCR6 DGKB FAM149A FDFT1 FH FIBIN GDPD3 GNB1L IGF1R IGSF1 IL1RAPL1 KMO LRRC28 MAPK3 METTL22 MPV17L MRGPRX1 NIPA1 NPIPA5 OCA2 OR13H1 OR52N5 PGPEP1L PLD5 PPP4C PSMD13 RBFOX1 RGS7 RIC8A RTL10 SIRT3 SPN SYNM TBX1 TBX6 THSD7A TLR3 TMEM114 TTC23 TUBGCP5 TULP4 TXNRD2 USP18 XG XKR3 YES1 YPEL3

Column: 439_2015_1606_MOESM6_ESM.xlsx-Genes_DUPLICATION_analysis_88-Unnamed_2
Caption: Supplementary material 6 (XLSX 34 kb)
Genes (61): ABCC6 ADCYAP1 AGMO APOBEC3A APOBEC3B BBOX1 BLK BRWD3 CIITA CLEC16A CTSB CYP4V2 DEFB115 DEFB129 DEXI DGCR6 DGKB FAM149A FDFT1 FH FIBIN GDPD3 GNB1L IGF1R IGSF1 IL1RAPL1 KMO LRRC28 MAPK3 METTL22 MPV17L MRGPRX1 NIPA1 NPIPA5 OCA2 OR13H1 OR52N5 PGPEP1L PLD5 PPP4C PSMD13 RBFOX1 RGS7 RIC8A RTL10 SIRT3 SPN SYNM TBX1 TBX6 THSD7A TLR3 TMEM114 TTC23 TULP4 TXNRD2 USP18 XG XKR3 YES1 YPEL3

Column: 439_2015_1606_MOESM4_ESM.xlsx-OFC-AGs_from_literature_search-Supplementary_Table_2__Panel_of_126_known_and_proposed_OFC_associated_genes_from_the_literature
Caption: Supplementary material 4 (XLSX 76 kb)
Genes (114): ABCA4 ACTB ADH1C ANOS1 ARHGAP29 BCOR BMP2 BMP4 BMPR1A CDH1 CDON CFAP57 CHD7 CHRNG CLPTM1 COL11A1 COL11A2 COL2A1 COLEC11 CREBBP CRISPLD2 DCAF4L2 DHCR24 DHCR7 DHODH DUSP22 EFNB1 EPHA3 ESCO2 EYA1 FGF10 FGF18 FGF2 FGF3 FGF7 FGF8 FGFR1 FGFR2 FLNA FLNB FOXC2 FOXE1 FRZB GABRB3 GADD45G GLI2 GLI3 GRHL3 GSTT1 HYLS1 IRF6 KCNJ2 KDM6A LETM1 LRP6 MAFB MASP1 MEIS2 MID1 MSX1 MTHFR MYH9 NECTIN1 NECTIN2 NELFA NIPBL NOG NOS3 NSD2 NTN1 OFD1 PAX7 PAX9 PDGFRA PHF8 PQBP1 PTCH1 PVR RBFOX3 RIPK4 SATB2 SCD5 SEMA3E SHH SHTN1 SIX1 SIX3 SIX5 SLC26A2 SOX2 SOX9 SPRY1 SPRY2 SUMO1 TBX1 TBX10 TBX22 TCOF1 TFAP2A TGFA TGFB3 TGFBR1 TGFBR2 THADA THBS1 TPM1 TSHZ1 TTC28 TULP4 TWIST1 VAX1 WNT3 WNT9B ZIC2
